Paper: PMC11406441
Source: Rummagene, which extracts columns of genes from supplementary tables. Genes are given as human symbols even where the study used another organism, and not in the table's order.

Column: mmc2.xlsx-TableS3-Unnamed_2; mmc2.xlsx-TableS4-Unnamed_2
Genes (420): TTN, PPIB, IGF2, ALDOA, PRDX2, OAF, PTPRJ, ZNF99, ADA2, RAB7A, LYZ, FCN2, CPS1, GPX3, IGL, APOC2, PIGR, PKM, LDHA, ITIH1, F7, C4A, APOH, AOC3, TXN, PPBP, CCDC126, SPP2, MAN1A1, LAMP1, ITIH3, ITGA2B, ICAM2, LCAT, ASL, PTGDS, TIMP1, TFRC, COLEC10, PF4, A2M, PI16, CFHR5, PNP, HGFAC, ANTXR2, RNASE4, QSOX1, ACY1, ADH4, KRT1, GP2, ALCAM, B4GALT1, FAM3C, MST1, BLVRB, YWHAZ, ASS1, ALDOB, BTD, GNPTG, C1QB, SERPINF1, KRT2, TLN1, APOM, SERPINA4, APOA2, PGK1, CHI3L1, SAA4, ITIH2, APCS, MPO, FCGR3A, GSTO1, TPI1, VASN, ANPEP, PCYOX1, PRG4, ICAM1, CNTN1, CFB, RNASE1, FLT4, CD44, SERPINA1, MINPP1, ISLR, ELANE, CTSG, AFM, PARVB, CFI, CNDP1, MTHFD1, CFHR4, F2, SAA2, FSTL1, SPARC, GPT, ACAA1, ORM2, IDH1, KRT6A, LTBP1, PEPD, SERPINC1, SPARCL1, TIMP2, CASP14, GC, PRSS3, FCGBP, C1RL, LTF, CRTAC1, CD163, ADIPOQ, CFD, CST3, FGB, FN1, NRXN3, ACTN1, PROC, SELL, APMAP, AGT, SAA1, C3, PRDX6, CDH13, GLUD1, S100A9, C4BPB, CKM, C1S, ITIH4, ALDH1A1, COLEC11, FTCD, TTR, CPQ, FUCA1, CDHR2, PZP, FGL1, ROBO4, F11, ADH1C, SERPINA10, APOF, COMP, ALPL, HBA1, COL18A1, GSR, CPN1, HYAL1, TREML1, COTL1, TUBA4A, TGFBI, IGFBP3, IGFBP2, LMAN2, DBH, THBS1, THBS4, PLEK, IGFBP6, LYVE1, C4B, ANGPTL3, PON3, HSPG2, NID1, FGG, APOB, LOC102724971, AHSG, APOE, UGP2, KRT10, EFEMP1, HBA2, MMP8, CHL1, HRG, C7, GP6, SELP, ENO1, FERMT3, HPD, PRTN3, SERPINA5, PDLIM1, ITLN1, ENPP2, FCGRT, IGFBP4, KRT9, C1QA, CLU, PTPRG, PNLIP, GKN1, C1R, FBP1, FGA, REG3A, HSPA5, RDX, HLA-A, CDH1, SHBG, C2, HBD, CD5L, C1QC, HBB, APOD, AK1, CD93, CEACAM1, TPM3, PCOLCE, SLC4A1, ABAT, RBP4, ARHGDIB, CANX, LGALS3BP, APOL1, PPIA, PROS1, GSN, CPB1, SOD3, CFHR2, CAT, ITM2B, STXBP5, AMBP, MCAM, CELA3B, SERPIND1, OLFM1, NCAM1, CTRC, CAP1, LUM, COL6A3, CRP, ATRN, C5, LAMP2, CDH5, SELENBP1, C1orf56, SELENOP, PLG, P4HB, CA2, LCP1, SH3BGRL3, ICOSLG, DAG1, LPA, CES1, PRSS1, ESD, MMP2, PSMA1, KPRP, CTSD, KNG1, S100A7, F10, C8A, MB, HPX, CPA1, VTN, SERPINA3, MMRN2, VNN1, IGFBP7, KLKB1, LRP1, C6, CLEC3B, F13B, ASGR2, CFL1, C4BPA, PLTP, PRG2, B2M, IGFALS, CTBS, GSTP1, MMRN1, JCHAIN, GPI, ORM1, PCK2, PROCR, KRT16, C8B, FAH, SOD1, VCAM1, F9, SNCA, GP5, TAGLN2, TNXB, CELA2A, CP, APP, PEBP4, CSF1R, SERPINF2, RAB27B, NPC2, TNC, MARCO, AZGP1, F12, PSMA5, SERPINA11, BST1, SORD, GM2A, CA1, TUBB1, GOT1, BCHE, FCN3, PROZ, SERPINA7, MMP9, OGN, PLXDC2, CTRB2, POSTN, ADAMTS13, TF, GP1BA, PYGL, CFH, PON1, IGLL1, C9, GPLD1, CST6, REG1A, NBN, C8G, LGALS7, PIK3IP1, SERPING1, APOC4, HPR, ECM1, APOC3, TKT, TFPI, SFTPB, GGH, PSAP, HSP90B1, MEGF8, ADAMTSL4, CALR, FUCA2, APOA4, FETUB, CD14, AMY2A, HP, VWF, PF4V1, FLNA, SERPINB3, GAPDH, APOA1, CHGA, A1BG, PCSK9, SRGN, LDHB, F5, APOC1, F13A1, LRG1, MASP2, LCN2, SERPINA6, MBL2, CPB2, CPN2, FBLN1, HABP2, PFN1, NRP1, DDT, LBP, PGLYRP2, CETP, MASP1, ALB, CNN2, CELA3A

Column: mmc2.xlsx-TableS5-Unnamed_2
Genes (109): ANPEP, AGT, MMP2, RUVBL2, EPCAM, SERPINA3, C5, HP, CPN1, APOB, PTPRJ, RET, C3, ORM1, IGFBP2, KLKB1, CTSD, HRG, CCL14, C4BPB, TIMP1, CCT4, KRT20, MMP7, PDCD6IP, CRP, IFRD1, CD55, DKK1, FGG, THBS2, MMP9, ECM1, CCL5, APOE, COL6A1, GSN, ALB, VWF, AGR2, APOA4, WNT2, SERPIND1, VTN, CFB, DTNBP1, EGFR, ERBB2, CEACAM1, NT5E, DLD, CD14, TNFRSF11B, PPY, SERPINC1, SERPINA12, PON3, A1BG, PTPRM, NEDD9, PSMD11, IGF1, ANG, APOA1, LDHB, APOC3, SCAMP3, PTPRB, KNG1, THBS1, C2, CD163, APOL1, TTR, IGLL5, LBP, PIGR, IGFBP3, COL4A4, SERPINA1, GPC1, HGFAC, CFH, PFN1, ATP5PB, GC, ERBB3, C1QB, VIM, C1QC, MMP12, ICAM1, SERPINA5, LRG1, CP, MUC1, C4BPA, C9, CLU, S100A11, APOC1, LUM, CPN2, SYCN, SERPING1, C8A, ITIH3, APOA2, LPA

Column: mmc2.xlsx-TableS6-Unnamed_1
Genes (142): SERPINC1, LRG1, THBS1, TREML1, VWF, LUM, RBP4, GPC1, APOC3, CTSD, HBD, ANG, PFN1, LBP, IGFBP2, C1QC, KLKB1, CEACAM1, CD14, APOA2, ECM1, CCL5, PLEK, ALDOA, CLEC3B, ANTXR2, WNT2, SERPINA12, PRDX2, VIM, SERPINA5, IGF1, PPY, FGG, CCL14, GP1BA, ATP5PB, TNFRSF11B, APOE, PPIA, SERPIND1, CP, APOA4, RALB, CNDP1, A1BG, MMP7, PDCD6IP, CRP, C4BPB, NEDD9, SAA1, C5, ITIH3, TIMP1, CCDC126, ANPEP, SERPINA1, CD163, C9, CFL1, C3, APOL1, C1QB, GC, PTPRJ, MMP2, S100A11, C8A, CPN1, ERBB2, ERBB3, APOA1, MUC1, FCGRT, PSMD11, SERPINA4, SH3BGRL3, C4BPA, C2, TAGLN2, HRG, ADA2, CPN2, CD55, ALB, GSN, ITGA2B, APOB, CFH, KNG1, KRT20, THBS2, COL6A1, TTR, VTN, LPA, AGT, PF4V1, HGFAC, CAT, FLNA, MMP12, CFB, SERPINA3, DKK1, RDX, IGFBP3, PTPRB, GAPDH, NT5E, FERMT3, EPCAM, PTPRM, CCT4, DTNBP1, SYCN, MMP9, ICAM1, TLN1, RET, PPBP, IFRD1, YWHAZ, MARCO, ORM1, APOC1, CLU, EGFR, HBB, PON3, PIGR, AGR2, LDHB, C4B, DLD, SERPING1, COL4A4, HP, RUVBL2, SCAMP3, IGLL5

Column: mmc2.xlsx-TableS7-Unnamed_1
Genes (32): PON3, APOA4, APOC3, ICAM1, IGFBP3, CRP, LRG1, ORM1, CLEC3B, PFN1, APOA1, HGFAC, PIGR, APOL1, ITIH3, SERPINA3, C9, IGFBP2, CD14, ANPEP, HP, SERPINA5, CD163, PPIA, TIMP1, A1BG, CNDP1, ALDOA, VWF, GAPDH, PRDX2, LBP

Column: mmc2.xlsx-TableS9-Unnamed_2; mmc2.xlsx-TableS11-Unnamed_1
Genes (12): SERPINA3, PIGR, APOA4, LRG1, IGFBP2, C9, ANPEP, PFN1, ITIH3, HGFAC, PON3, VWF
